Paper: PMC6367716 (part 11 of 23)
Gene lists read by software from the paper's tables and supplementary files (Rummagene). Names were converted to human gene symbols, whatever the organism studied; row order is not kept.

Column: NIHMS1516330-supplement-8.xlsx-FvS_-_granular-Unnamed_0
Caption: anatomic sites, utilizing differential gene expression analysis (Figure 5; Experimental Procedures; Tables S5 and **S6**)
Genes (1127): A2ML1, AADACL2, AAMP, ABCA12, ABHD17B, ABLIM1, ABRACL, ABT1, ACAA1, ACAD9, ACADVL, ACP5, ACSBG1, ACTB, ACTG1, ACTN1, ACTR10, ACTR1B, ADD1, ADGRG1, ADGRL3, ADK, AFDN, AGGF1, AGPAT2, AHCYL1, AHNAK, AHNAK2, AIF1L, AIMP1, AKR1A1, ALDH3B2, ALDOA, AMDHD2, AMOTL1, ANAPC16, ANGPTL4, ANKRD22, ANXA2, ANXA4, ANXA8L1, AP2M1, APOC1, APOE, APPL2, APRT, ARAP2, ARF5, ARF6, ARHGAP12, ARHGAP29, ARHGDIA, ARID5B, ARL13B, ARL4C, ARLN, ARMC10, ARMCX1, ARPC1A, ARPC4, ARRDC4, ASAH1, ASAP1, ASCC3, ASPG, ATF3, ATOSA, ATOX1, ATP1B1, ATP5F1A, ATP5F1C, ATP5F1D, ATP5F1E, ATP5MC1, ATP5MC2, ATP5MC3, ATP5ME, ATP5MF, ATP5MK, ATP5PB, ATP5PD, ATP6V0B, ATP6V0E1, ATP6V1B2, ATP6V1E1, ATP6V1F, ATP6V1G1, ATXN1, B2M, B3GNT2, BACE2, BAG3, BAMBI, BANF1, BAP1, BARX2, BAZ1A, BBC3, BBLN, BCAN, BCAP29, BCAP31, BCL2A1, BCL2L13, BEX4, BICD2, BICDL2, BIRC3, BLMH, BLOC1S2, BNIP3L, BRMS1, BSDC1, BTBD7, BTF3, BTF3L4, BTG2, BUD31, BZW1, C12orf57, C1orf122, C22orf39, C5orf46, CACYBP, CALHM6, CALM2, CALM3, CALML3, CALML5, CAMK2G, CAPG, CAPZB, CARHSP1, CAST, CASZ1, CBR1, CCDC12, CCDC50, CCL27, CCND1, CCNI, CCNL1, CCSER2, CCT2, CCT4, CD24, CD44, CD63, CD74, CD81, CD9, CD99, CDC42, CDH1, CDK12, CDKN1A, CDKN1B, CDV3, CEBPB, CEBPD, CENPK, CENPM, CERS4, CFD, CFL1, CFLAR, CHCHD10, CHCHD7, CHI3L2, CHIC2, CHMP1A, CHMP4B, CHMP4C, CIDEA, CIRBP, CISD1, CITED2, CKAP4, CKB, CLCA2, CLCA4, CLDN1, CLDN4, CLIC1, CLIC4, CLINT1, CLIP1, CLN8, CLU, CMC1, CMTM6, CNFN, CNIH4, CNN3, CNOT4, CNPY2, CNPY3, COBLL1, COMMD1, COMTD1, COPA, COPS9, COPZ1, COQ9, CORO1A, COX11, COX4I1, COX5B, COX6C, COX7A2L, COX7C, COX8A, COXFA4, COXFA4L2, CPA4, CRABP2, CRIP2, CRIPT, CRYAB, CSF2RA, CSNK1A1, CSNK1E, CSTA, CSTB, CSTPP1, CTNNBIP1, CTSB, CTSD, CTSH, CTSL, CTSV, CUL3, CWC15, CXCL14, CXCL16, CYB561A3, CYB5A, CYB5R1, CYB5R3, CYCS, CYP27A1, CYSRT1, DAAM1, DAD1, DAPK2, DAPL1, DBI, DCN, DCT, DCTN2, DCTN3, DCTN6, DDA1, DDOST, DDT, DDX24, DDX5, DDX54, DDX60, DEFB1, DENND2C, DEXI, DHX15, DIAPH3, DIO2, DLD, DMAC2, DMKN, DNAJB2, DNAJC8, DNTTIP2, DSC3, DSG1, DSP, DUOXA1, DUSP1, DUSP11, DUSP14, DUSP2, DUSP22, DUSP6, DYNLL1, DYNLRB1, DYNLT3, ECH1, ECHS1, ECM1, EDF1, EEF1A1, EFHD2, EFNA1, EFNA3, EFNA4, EHF, EI24, EIF1AY, EIF2B2, EIF2D, EIF2S1, EIF3E, EIF3H, EIF3K, EIF3L, EIF4A1, EIF4E, EIF5, EIF5B, EIF6, ELF1, ELOC, ELOVL1, EML4, EMP2, ENDOU, ENO1, ENSA, EPHA4, EPHX1, EPHX2, EPHX3, EPS8L1, ERBB2, ERBB3, ERGIC3, ERP29, ESD, ETFB, EVA1C, EZR, F11R, FABP7, FADD, FAM107B, FAM111A, FAM25A, FARSA, FBXO25, FBXO32, FBXW7, FDPS, FDXR, FILIP1L, FKBP1A, FKBP2, FKBP4, FKBP8, FLG, FNTA, FOS, FOXC1, FXYD3, FXYD6, FYN, GABARAPL2, GADD45A, GADD45GIP1, GALK1, GALNT6, GAPDH, GAR1, GAS6, GATB, GATM, GFUS, GGCT, GID8, GINM1, GIPC1, GJA1, GJB3, GJB5, GLRX, GLS, GLTP, GM2A, GMDS, GNAI3, GNB2, GNG5, GOLGA3, GOLGA7, GOSR1, GPATCH2, GPX1, GPX2, GPX4, GRHPR, GRN, GSN, GSTK1, GSTM3, GTF2F2, GTF2I, GUK1, H2AJ, H3-3B, H4C3, HAGH, HAX1, HBEGF, HCAR2, HDAC2, HECA, HECTD1, HEXB, HIGD2A, HILPDA, HINT1, HLA-A, HLA-B, HLA-C, HLA-DMA, HLA-DQB1, HLA-E, HMG20B, HMGB1, HMGB3, HMGCS2, HMGN1, HMGN2, HMGXB3, HMOX1, HMOX2, HNRNPA1, HNRNPC, HNRNPF, HNRNPK, HOOK1, HPGD, HRAS, HSBP1L1, HSD17B2, HSD17B8, HSP90AB1, HSPA1A, HSPA6, HSPB1, ID1, ID4, IER3, IFFO2, IFI27, IFI27L2, IFI30, IFRD1, IGF2, IGFBP6, IGFBP7, IGFL2, IK, IL13RA1, IL18, IL1R2, IL34, IL6R, IL6ST, ILK, IMP3, IMPA2, IRF6, ISCU, ITGB1, ITM2B, ITPRID2, JMJD1C, JMY, JUNB, JUND, JUP, KCNAB2, KCNK1, KCNK6, KCNK7, KCTD5, KDELR2, KHDC4, KIF1B, KIF5B, KLF6, KLK10, KLK5, KLK7, KLK8, KPLCE, KREMEN1, KRT13, KRT17, KRT18, KRT23, KRT31, KRT6A, KRT6B, KRT8, KTN1, LAGE3, LAMP1, LAMP2, LAMTOR1, LAMTOR2, LAMTOR4, LAPTM4A, LARP1, LCE1C, LDHA, LDHB, LETMD1, LGALS3, LGALS7, LGALS7B, LIMS1, LITAF, LMAN2, LMNA, LPCAT2, LPCAT3, LRRC41, LRRC42, LUZP1, LY6G6C, LYPD3, LYPLA1, MAB21L4, MACO1, MACROD1, MAFB, MAOA, MAP1LC3A, MAP1LC3B, MAP2K3, MAP3K8, MAP7, MAP7D1, MAPRE1, MARCHF7, MAST4, MBP, MCFD2, MDH1, MDH2, MED10, METRNL, METTL26, MFGE8, MGST1, MGST2, MICOS10, MICU1, MIDEAS, MIEN1, MIF, MIMS2, MINDY2, MITF, MLANA, MMADHC, MPC1, MPC2, MPST, MRFAP1, MRFAP1L1, MRPL23, MRPL37, MRPL4, MRPL49, MRPL51, MRPL55, MRPL57, MRPS21, MRPS25, MRPS6, MSH3, MT-ATP6, MT-CO1, MT-CO2, MT-CO3, MT-CYB, MT-ND1, MT-ND2, MT-ND3, MT-ND4, MTCH2, MTHFD2L, MTLN, MUCL1, MXD4, MXI1, MYL6, MYLK, MYO6, MZT2B, N4BP2L1, NAA35, NABP1, NACA, NAGK, NANS, NAP1L1, NAPA, NAXE, NBL1, NCCRP1, NCOA3, NDFIP2, NDRG1, NDRG2, NDUFA1, NDUFA10, NDUFAF8, NDUFB2, NDUFC1, NDUFC2, NDUFS6, NDUFS8, NEBL, NECTIN1, NECTIN2, NECTIN4, NEIL2, NFIA, NFIB, NFIC, NGDN, NIBAN1, NINJ1, NME3, NOL10, NOP53, NOP58, NRDC, NSA2, NSMCE2, NT5C3A, NUCB2, NUCKS1, NUDC, NUDT16L1, NUDT4, NUDT8, NUPR1, OARD1, OCIAD1, OGA, ORMDL1, ORMDL2, ORMDL3, OSBPL1A, OSER1, OST4, OVOL1, OXA1L, P4HB, PA2G4, PABPC1, PALLD, PARL, PCBP2, PCF11, PCYOX1, PDAP1, PDCD4, PDCD6, PDK4, PDZD8, PDZK1IP1, PEF1, PELI1, PERP, PFDN5, PFKL, PFN1, PGAM1, PGAP2, PGK1, PGLS, PGRMC1, PGRMC2, PHACTR2, PHACTR4, PHB2, PHF5A, PHGDH, PHLDA2, PHPT1, PI3, PICALM, PIGF, PIM3, PIN1, PIP5K1A, PITX2, PJA2, PKP1, PLAAT3, PLAGL1, PLBD1, PLGRKT, PLIN2, PLIN3, PLP2, PMEL, PMM1, PMVK, PNRC1, PNRC2, POF1B, POLR1D, POLR2G, POLR2K, POLR2L, POLR3H, POMP, POP7, PPA2, PPARA, PPARGC1B, PPIA, PPIF, PPIG, PPP1R14B, PPP1R15A, PPP3CA, PPP4R1, PRCP, PRDM1, PRDX1, PRDX2, PRDX5, PRDX6, PRELID1, PRELID3B, PRKAR2A, PRKCSH, PRR13, PRRC2C, PRSS22, PRSS3, PSENEN, PSMA5, PSMD10, PSMD2, PSMD7, PSME1, PSME2, PTGES3, PTMA, PTMS, PTN, PTPN13, PTPRF, PUF60, PYDC1, QPCT, RAB11B, RAB13, RAB25, RAB27A, RAB38, RAB5A, RAB5C, RAB5IF, RAB7B, RABEP1, RAC1, RACK1, RAD23B, RAE1, RAF1, RALGDS, RAN, RASAL2, RASD1, RBBP6, RBM17, RBM8A, RBP1, RDH11, RDH12, REEP5, RETREG2, REX1BD, RGS10, RHOV, RLF, RMND5A, RND3, RNF126, RNF141, RNF167, RNH1, RPL10, RPL10A, RPL11, RPL12, RPL13, RPL13A, RPL14, RPL15, RPL17, RPL18, RPL18A, RPL19, RPL21, RPL22, RPL22L1, RPL23, RPL23A, RPL24, RPL26, RPL27, RPL27A, RPL28, RPL29, RPL3, RPL30, RPL31, RPL32, RPL34, RPL35, RPL35A, RPL36, RPL36A, RPL36AL, RPL37, RPL37A, RPL38, RPL39, RPL4, RPL41, RPL5, RPL6, RPL7, RPL7A, RPL8, RPL9, RPLP0, RPLP1, RPLP2, RPS10, RPS11, RPS12, RPS13, RPS14, RPS15, RPS15A, RPS16, RPS17, RPS18, RPS19, RPS19BP1, RPS20, RPS21, RPS23, RPS24, RPS25, RPS27, RPS27A, RPS27L, RPS28, RPS29, RPS3, RPS3A, RPS4X, RPS4Y1, RPS6, RPS7, RPS8, RPS9, RPSA, RRAD, RRAS2, RYBP, S100A11, S100A14, S100A16, S100A2, S100A6, S100A7, S100A8, SACK1A, SACK1D, SARAF, SART1, SASH1, SCEL, SCO2, SDC1, SDCBP2, SDHAF1, SEC11C, SEC13, SEC61B, SEC61G, SEC62, SELENOK, SELENOP, SELENOW, SEPTIN7, SERF2, SERINC3, SERPINA12, SERPINB2, SERPINB3, SERPINB7, SERPINB8, SERTAD1, SESN3, SF1, SF3B3, SFN, SFT2D2, SH3BGRL, SH3BGRL3, SHMT1, SIRT1, SIVA1, SKIL, SLBP, SLC20A2, SLC25A11, SLC25A5, SLC25A6, SLC2A4RG, SLC31A2, SLC3A2, SLC40A1, SLC75A1, SLC7A5, SLC7A8, SLCO4A1, SLK, SMAD1, SMAP1, SMARCE1, SMC1A, SMCO4, SMIM14, SMPDL3A, SMS, SNAP29, SNCA, SNRPB, SNRPB2, SNRPD2, SNRPE, SNX2, SNX3, SNX9, SOAT1, SORD, SOX9, SPAG7, SPCS1, SPCS3, SPECC1, SPIN1, SPINT2, SPNS1, SPOP, SPRR1B, SPRR2E, SPSB3, SQOR, SQSTM1, SRD5A1, SREK1IP1, SRM, SRPRA, SRRM1, SSU72, ST13, STAM, STAP2, STK17A, STK24, STK4, STX5, STXBP2, STXBP6, SUB1, SUCO, SUMO1, SUMO2, SUPT5H, SVIL, SYF2, SYNGR1, SYPL1, SYT8, TACSTD2, TAF11, TALDO1, TAOK1, TAOK3, TBCA, TBX3, TCF25, TEAD1, TECR, TEX264, TFAP2A, TFCP2L1, TFRC, THAP1, THRAP3, TIAM1, TIMM13, TIPE1, TLCD3A, TM2D2, TMA7, TMBIM1, TMED9, TMEM126A, TMEM131, TMEM134, TMEM141, TMEM14C, TMEM154, TMEM170A, TMEM179B, TMEM203, TMEM219, TMEM256, TMEM258, TMEM40, TMEM41B, TMEM45A, TMEM79, TMEM87A, TMOD3, TMSB10, TMSB4X, TNFSF10, TOB1, TOLLIP, TOMM5, TOMM7, TOP1, TP53RK, TPD52L1, TPI1, TPM1, TPR, TPRG1, TPT1, TRADD, TRAF4, TRAPPC2L, TRIM29, TSC22D2, TSPO, TSR2, TSTD1, TTC19, TTC39C, TUBA1C, TUFM, TXN2, TXNDC12, TXNDC17, TXNIP, TXNRD1, TYRP1, U2SURP, UBA52, UBAC1, UBC, UBE2D3, UBE2H, UBE2I, UBE2J1, UBE2K, UBE2R2, UBL3, UBLCP1, UBR4, UBXN1, UBXN6, UCHL3, UCP2, UFC1, UGCG, UQCC5, UQCR10, UQCRH, UQCRQ, USP16, USP38, VAMP8, VDAC1, VDAC2, VMA22, VMP1, VPS29, VSIG8, WASL, WBP2, WDR26, WDR45, WDR45B, WDR83OS, WIPI2, WWTR1, XBP1, XG, YBX1, YPEL3, YTHDC1, YWHAB, YWHAE, YWHAQ, YWHAZ, ZBED1, ZBED6, ZC3H13, ZC3H15, ZCCHC9, ZDHHC1, ZFAND6, ZFP36, ZFP36L1, ZFP36L2, ZG16B, ZMAT2, ZNF280D, ZNF655, ZRANB1

Column: NIHMS1516330-supplement-8.xlsx-FvS_-_immune-Unnamed_0
Caption: anatomic sites, utilizing differential gene expression analysis (Figure 5; Experimental Procedures; Tables S5 and **S6**)
Genes (1381): A1BG, ABCC5, ABHD17A, ABI2, ABI3BP, ACAA1, ACADM, ACADVL, ACAP2, ACAT1, ACBD5, ACBD6, ACER3, ACIN1, ACSL3, ACTA2, ACTG1, ACTN1, ACTN4, ACTR2, ADAM10, ADAMTS1, ADD1, ADI1, ADM, ADRB2, AFF1, AFF4, AFTPH, AGO2, AHSA1, AIDA, AIF1, AKAP17A, AKAP9, AKIRIN2, AKR1B1, ALCAM, ALDH2, ALDH9A1, ALDOA, ALDOC, ALOX5, AMD1, ANAPC13, ANKRD12, ANKRD17, ANKRD28, ANKRD36C, ANKRD50, ANXA5, ANXA6, AP2M1, APC, APEX1, APIP, APLP2, APOE, APP, APPL2, ARCN1, ARF4, ARF5, ARFIP1, ARGLU1, ARHGAP18, ARHGAP5, ARHGDIA, ARHGDIB, ARID4B, ARL4A, ARL5A, ARL5B, ARL6IP5, ARMC1, ARPC3, ARPC4, ARPC5, ARRDC3, ASAH1, ASAP1, ASS1, ATF3, ATF4, ATF7IP, ATG101, ATG16L2, ATM, ATP2C1, ATP5F1E, ATP5ME, ATP5MF, ATP5MG, ATP5MJ, ATP5MK, ATP6V0A1, ATP6V1B2, ATP6V1G1, ATP6V1H, ATRX, ATXN2, ATXN7L3B, AZIN1, B2M, B3GNT2, B3GNT5, BACH1, BAG1, BAG6, BAZ1A, BAZ2B, BBC3, BBLN, BBX, BCAN, BCAP31, BCL10, BCL11A, BCL11B, BCL2A1, BCL2L11, BEX3, BHLHE40, BICD2, BIRC2, BIRC3, BIRC6, BMPR2, BNC2, BNIP3, BROX, BTG2, BZW1, C12orf57, C1QA, C1QB, C1QC, C1QTNF12, C1orf21, C1orf56, CA2, CACYBP, CALD1, CALHM6, CALM2, CALM3, CALML3, CAMK1D, CAMSAP2, CANX, CAPRIN1, CAPZA2, CARD18, CASP1, CASP8AP2, CAT, CAVIN1, CCDC107, CCDC167, CCDC186, CCDC47, CCDC50, CCDC6, CCDC80, CCDC88A, CCL17, CCL2, CCL20, CCL3, CCL3L3, CCL4, CCL4L2, CCN1, CCND2, CCNDBP1, CCNI, CCNL1, CCSAP, CCT3, CD14, CD164, CD1E, CD2, CD3D, CD44, CD46, CD52, CD53, CD55, CD69, CD74, CD82, CD83, CD86, CD9, CDC40, CDH1, CDKN1B, CDV3, CEBPD, CELF1, CELF2, CEP170, CEP290, CEP350, CEP63, CFAP68, CFL1, CGAS, CGGBP1, CHCHD2, CHD1, CHD2, CHD7, CHD9, CHI3L1, CHML, CHMP1A, CHMP1B, CHPT1, CHURC1, CIAO2A, CISD3, CITED2, CKB, CKLF, CKS2, CLCN3, CLDN1, CLEC10A, CLEC2B, CLEC5A, CLEC7A, CLIC1, CLIC4, CLINT1, CLIP4, CLN8, CLSTN1, CLU, CMPK1, CMTM6, CNDP2, CNOT2, COBLL1, COMMD6, COMT, COPRS, COQ10B, COTL1, COX11, COX17, COX4I1, COX6B1, COX6C, COX7A2, COX7A2L, COX7C, COX8A, COXFA4L2, CPNE1, CREB5, CREG1, CREM, CRIP1, CRIP2, CRYBG3, CSDE1, CSF2RA, CSRP1, CST3, CST6, CST7, CSTB, CTBP2, CTNNA1, CTNNAL1, CTNND1, CTSA, CTSC, CTSD, CTSL, CTSS, CTTNBP2NL, CUX1, CXADR, CXCL16, CXCL8, CYBA, CYBB, CYFIP1, CYRIB, CYSLTR1, CYSTM1, CYTIP, DAB2, DBI, DCK, DCN, DCP1A, DCP2, DCT, DCTN2, DDAH2, DDIT4, DDX10, DDX18, DDX3Y, DDX5, DDX60, DEGS2, DGKA, DHRS7, DHX9, DICER1, DIPK2A, DLG1, DMKN, DNAJA1, DNAJB1, DNAJB11, DNAJB2, DNAJB4, DNAJB6, DNAJB9, DNAJC10, DNAJC3, DNM1L, DNMT1, DNPH1, DPH5, DPM3, DRAM2, DSC2, DSE, DST, DUSP10, DUSP2, DUSP4, DUSP5, DUSP6, DUT, DYNC1H1, EDF1, EDN3, EEF1A1, EEF1B2, EEF1D, EFNA4, EGR2, EGR3, EIF1, EIF1AX, EIF1AY, EIF2AK1, EIF2AK2, EIF2S3, EIF3A, EIF3K, EIF3L, EIF4A2, EIF4A3, EIF5, ELL, ELOA, ELOB, EMC6, EMC7, EMD, EMP1, ENO1, ENPP2, EPAS1, EPRS1, EPS15, EPS8, EPS8L2, EPSTI1, ERBIN, ERC1, ERICH1, ERRFI1, ESYT1, ETF1, ETFB, ETNK1, ETS1, ETS2, ETV3, ETV5, EVA1C, EVI5, EXOC1, EXOC3, EZR, FABP5, FABP7, FAM107B, FAM120AOS, FAM133B, FAM13B, FAM53C, FARP1, FAU, FBXO11, FBXO32, FBXO33, FBXW7, FCER1A, FCER1G, FCGBP, FCGR2A, FCGR2B, FCGRT, FEM1B, FER, FERMT1, FGD6, FGL2, FILIP1L, FKBP11, FKBP1A, FKBP4, FKBP8, FKBPL, FLG, FLNA, FMN1, FN1, FNBP4, FNDC3A, FOS, FOSB, FOXO3, FRMD4A, FTH1, FTL, FXYD5, FYN, G3BP2, GABARAPL1, GADD45B, GADD45G, GALNT3, GAPDH, GAS6, GATA3, GATM, GCA, GDI2, GFUS, GGA1, GIGYF2, GLA, GLIPR1, GLIPR2, GLO1, GLOD4, GLRX, GLS, GLUL, GMFG, GNA13, GNAI1, GNAQ, GNB2, GNB4, GNG11, GNG2, GNL2, GOLGA5, GOLGB1, GPBP1, GPBP1L1, GPNMB, GPR183, GPX1, GPX3, GRB2, GRPEL1, GSN, GSTK1, GSTM3, GTF2A2, GTF2B, GTF2I, GUK1, GYPC, GZMA, H1-0, H1-4, H2AZ1, H2BC15, H2BC5, H3-3B, HAPSTR1, HAT1, HBP1, HCST, HDHD5, HDIP1, HECA, HECTD1, HERC1, HERPUD1, HES1, HEXIM1, HIF1A, HINT1, HLA-A, HLA-B, HLA-C, HLA-DMA, HLA-DMB, HLA-DPA1, HLA-DPB1, HLA-DQA2, HLA-DQB1, HLA-DQB2, HLA-DRA, HLA-DRB5, HLA-E, HLA-F, HMGB2, HMGN3, HMGN5, HNRNPA2B1, HNRNPD, HNRNPDL, HNRNPF, HNRNPU, HNRNPUL1, HOMER1, HP1BP3, HPGD, HPGDS, HSD17B11, HSD17B4, HSDL2, HSP90AA1, HSP90AB1, HSP90B1, HSPA4, HSPA5, HSPA6, HSPA8, HSPD1, HSPE1, HSPH1, ICAM3, ID3, IDS, IER3, IFI16, IFI27L2, IFI44L, IFIT2, IFIT3, IFITM1, IFITM3, IFNGR1, IFRD1, IGF2, IGFBP5, IGFBP7, IGFL2, IGSF6, IL13RA1, IL17RE, IL1B, IL2RG, IL32, IL6ST, IL7R, ING2, INPP4B, INSIG1, IPO7, IRF2BP2, IRF7, IRS2, ISCU, ISG20, ISG20L2, ITGB1BP1, ITM2A, ITM2B, ITM2C, ITPA, ITPR2, ITPRID2, ITSN1, JAML, JARID2, JMJD1C, JMJD6, JUN, JUND, KANSL1, KAT6A, KCNK6, KCTD20, KCTD5, KDSR, KIF16B, KIF21A, KIF3A, KLF11, KLF3, KLF4, KLF5, KLF9, KLHL24, KLK11, KLRB1, KMT2C, KPNA3, KPNA4, KPNB1, KRAS, KRT1, KRT10, KRT13, KRT14, KRT16, KRT17, KRT19, KRT2, KRT5, KRT6A, KRT6B, KRT79, KRT80, LAMA3, LAMB4, LAP3, LAPTM4A, LBR, LCORL, LCP1, LDHA, LDHB, LEPROT, LGALS1, LGALS3, LGALS7B, LHX2, LITAF, LMCD1, LMNA, LNPEP, LPAR6, LPCAT2, LPGAT1, LPP, LRATD2, LRBA, LRP10, LRRC1, LSM7, LTB, LUC7L, LUZP1, LY86, LYSMD2, LYST, MACROH2A1, MAFB, MAFF, MAP1LC3B, MAP3K8, MAP4K5, MAP7, MAPK14, MAPRE1, MARCHF5, MARCKS, MBNL1, MBP, MBTD1, MCL1, MEA1, MED11, MED17, MED30, MEF2A, MEF2C, MESD, MEST, MFAP1, MFSD1, MFSD2A, MGST1, MGST3, MIA3, MIB2, MICOS10, MID1IP1, MIDEAS, MIDN, MIF, MIS18BP1, MKLN1, MKRN1, MLANA, MLXIP, MNDA, MOB1A, MOB3B, MOB4, MORC4, MORF4L1, MPZL1, MRE11, MRPL51, MS4A6A, MSC, MSH6, MSN, MT-CO1, MT-CO2, MT-CO3, MT-ND1, MT-ND2, MT-ND3, MT-ND4, MT-ND6, MTHFD2, MTUS1, MTX1, MX1, MXD1, MYADM, MYLIP, MYO5A, MYOF, MYSM1, MZT2B, NAA50, NACA, NAP1L1, NASP, NBAS, NBEAL1, NBL1, NBPF14, NBPF19, NCKAP5, NCOA4, NCOR2, NDFIP2, NDUFA1, NDUFA13, NDUFA6, NDUFB2, NDUFB4, NDUFS1, NDUFS5, NDUFV2, NENF, NEU1, NF1, NFAT5, NFE2L2, NFKBID, NFKBIZ, NIPBL, NIT2, NKRF, NKTR, NMI, NMRK1, NOLC1, NOP53, NPC2, NPIPB5, NPM1, NQO2, NR1H2, NR4A1, NR4A2, NR4A3, NRARP, NRDC, NRP2, NSA2, NSD3, NSL1, NSMCE1, NSUN2, NTRK2, NUCLEOLIN, NUDT2, NUDT3, NUDT4, NUDT9, NUFIP2, NUMB, NUP153, NXT1, OAS1, OAZ1, OCIAD1, OFD1, OGFRL1, OPTN, ORC4, ORMDL3, OS9, OSBPL8, OSER1, OST4, OSTC, OSTM1, OTUD1, OTULINL, OXR1, OXSR1, P2RX7, P2RY13, P3H2, PABPC1, PAIP1, PAK1, PAK2, PAPOLA, PARP14, PARP9, PAWR, PAXBP1, PCM1, PCMTD1, PCYT1A, PDCL3, PDGFA, PDIA3, PDLIM2, PDXDC1, PDZK1IP1, PELI1, PEPD, PEX13, PFDN2, PFDN5, PGAM1, PGK1, PGLS, PHACTR1, PHF13, PHF23, PHF3, PHYHIP, PICALM, PIGP, PIK3C2G, PIK3IP1, PIK3R1, PIP4P2, PITX2, PJA2, PKIB, PKNOX1, PLAT, PLAUR, PLBD1, PLD3, PLEK, PLEKHA5, PLEKHB2, PLEKHF1, PLK2, PLP2, PLSCR1, PLXDC2, PMAIP1, PMEL, PNPLA8, PNPT1, PNRC1, PNRC2, POLR1D, POLR1H, POLR2I, POLR2J3, POLR2L, PPAT, PPDPF, PPIP5K2, PPM1A, PPM1D, PPP1R15A, PPP1R15B, PPP2CA, PPP2R2A, PPP2R5C, PPP2R5E, PPT1, PPTC7, PRDX1, PRDX2, PRDX3, PRIM1, PRKCB, PRKCSH, PRKDC, PRPF18, PRPF8, PRRG2, PRXL2A, PSAP, PSMA4, PSMB4, PSMB5, PTBP3, PTEN, PTGES3, PTGS2, PTP4A1, PTPRE, PXMP2, PXMP4, PYCARD, PYURF, QKI, QPCT, R3HDM2, RAB10, RAB11FIP1, RAB1A, RAB1B, RAB3IP, RAB4A, RAB5IF, RAB6A, RAB7A, RABGGTB, RAC1, RAC2, RAD23B, RALB, RALGAPA1, RANBP2, RAP1A, RARG, RARRES2, RASD1, RASGEF1B, RB1, RBCK1, RBM23, RBM6, RBM7, RBP1, RBX1, RCAN1, RCHY1, RDH11, REL, RELB, RETREG2, REV3L, REX1BD, RFX2, RGCC, RGS1, RGS10, RGS16, RHOB, RIGI, RIOK2, RIPK2, RLF, RNASE6, RND3, RNF11, RNF13, RNF130, RNF138, RNF149, RNF168, ROMO1, RORA, RPL11, RPL12, RPL13, RPL13A, RPL14, RPL17, RPL18, RPL18A, RPL19, RPL21, RPL22, RPL23, RPL23A, RPL24, RPL26, RPL27, RPL27A, RPL28, RPL29, RPL30, RPL31, RPL32, RPL34, RPL35, RPL35A, RPL36, RPL36A, RPL36AL, RPL37, RPL37A, RPL38, RPL39, RPL4, RPL41, RPL6, RPL7A, RPL9, RPLP1, RPLP2, RPS10, RPS11, RPS12, RPS13, RPS14, RPS15, RPS15A, RPS16, RPS17, RPS19, RPS20, RPS21, RPS23, RPS24, RPS25, RPS27, RPS27A, RPS28, RPS29, RPS3, RPS3A, RPS4X, RPS4Y1, RPS6, RPS6KB2, RPS7, RPS8, RPS9, RPSA, RSL24D1, RSRP1, RTN3, RTN4, RUNX1, RUNX3, RXRA, RYBP, S100A10, S100A14, S100A2, S100A4, S100A6, S100A7, S100A8, S100A9, S100B, SAMD8, SAMD9, SAMD9L, SAMHD1, SAT1, SAT2, SAV1, SC5D, SCAF11, SCAF4, SCAMP1, SCAND1, SCARB2, SCML1, SDC4, SDCBP, SDHD, SEC11C, SEC22C, SEC61G, SEL1L, SELENBP1, SELENOM, SELENOW, SENP6, SEPTIN1, SEPTIN11, SERBP1, SERF2, SERINC2, SERPINB2, SERPINB3, SERPINB6, SERTAD1, SET, SETD2, SETX, SF3B1, SF3B4, SFPQ, SFT2D1, SGK1, SH3BGRL, SH3BGRL3, SH3BP5, SH3YL1, SHTN1, SIGIRR, SINHCAF, SIRAL2, SKAP2, SKIC3, SKIL, SLA, SLC1A5, SLC20A1, SLC25A25, SLC25A3, SLC25A33, SLC25A5, SLC27A3, SLC29A1, SLC2A4RG, SLC30A1, SLC30A9, SLC31A2, SLC38A2, SLC39A10, SLC3A2, SLC40A1, SLC44A1, SLC66A3, SLC75A1, SLPI, SMAD2, SMARCA1, SMARCA5, SMC1A, SMC5, SMCHD1, SMDT1, SMG1, SMIM14, SMIM20, SMIM26, SMU1, SMURF2, SNAI2, SNAP23, SNCA, SNRK, SNRPD2, SNX2, SNX3, SOCS3, SOCS6, SOD2, SORT1, SOX4, SP100, SP3, SPAG16, SPAG9, SPEN, SPPL3, SPRED1, SPRR2E, SPTSSA, SPTSSB, SRGN, SRP9, SRSF4, SRSF5, SRSF6, SSBP1, SSBP2, SSR1, SSR2, SSR3, SSR4, ST3GAL6, STAG1, STAT1, STIP1, STK3, STK38L, STMN1, STMN3, STT3B, STX6, STX7, SULF2, SULT1E1, SUN2, SURF4, SVBP, SVIP, SWAP70, SYT8, SYTL1, TAGLN2, TAOK1, TARS1, TASOR, TBC1D15, TBC1D5, TBCA, TBCC, TBX3, TCF25, TCF7L2, TCOF1, TCTN3, TERF2IP, TET2, TEX264, TFG, TGIF1, THOC1, THSD4, TIAL1, TIAM1, TIMM8B, TIPARP, TKT, TLE4, TLE5, TMA7, TMBIM1, TMBIM4, TMBIM6, TMED5, TMEM106C, TMEM123, TMEM14C, TMEM230, TMEM258, TMEM45A, TMEM70, TMOD3, TMSB10, TNF, TNFRSF18, TOB2, TOMM7, TOP2B, TOPORS, TOR1AIP2, TP63, TPD52L1, TPM3, TPR, TPT1, TRAF4, TRAP1, TRAPPC1, TRAPPC2L, TRIB2, TRIM26, TRIM44, TRIR, TRPM4, TSC22D1, TSC22D2, TSC22D3, TSEN34, TSHZ2, TSPAN13, TSPO, TSTD1, TTC17, TTC39C, TUBA1B, TUBA4A, TUBB, TUBB6, TUFT1, TUT7, TWF1, TXNL4A, TXNRD1, TYMP, TYROBP, TYRP1, U2AF2, UBA3, UBA52, UBA6, UBAC2, UBB, UBC, UBE2E1, UBE2F, UBE2G1, UBE2W, UBE4A, UBL3, UBL5, UBL7, UBR5, UCP2, UQCR11, UQCRB, UQCRC2, UQCRQ, UROS, USP10, USP15, USP48, USP53, USP9X, USPL1, UTRN, UVRAG, VAV3, VCL, VEGFA, VEPH1, VIM, VMA21, VPS13C, VPS26A, VPS26B, VPS29, VPS35, VSNL1, WAPL, WDR1, WDR47, WDR48, WHAMM, WLS, WNT10A, WRN, WSB1, XAF1, XPO1, XRCC5, XRCC6, XRN1, YBX1, YBX3, YIF1B, YPEL5, YWHAE, YWHAG, YWHAH, YY1, ZBTB11, ZBTB21, ZC3H14, ZC3HAV1, ZEB2, ZFC3H1, ZFHX3, ZFP36, ZFP36L1, ZFP36L2, ZMYM2, ZMYM5, ZNF106, ZNF165, ZNF217, ZNF280D, ZNF296, ZNF326, ZNF331, ZNF503, ZNF518A, ZNF638, ZNF644, ZNF721, ZNF823, ZZZ3

Column: NIHMS1516330-supplement-8.xlsx-FvT_-_WNT1-Unnamed_0
Caption: anatomic sites, utilizing differential gene expression analysis (Figure 5; Experimental Procedures; Tables S5 and **S6**)
Genes (334): AADACL2, ABRACL, ACTA2, ACVR2A, ADRB2, AKT2, ANKHD1, ANXA2, ANXA8, APOE, ARB2A, AREG, ARL5A, ARPC4, ARRDC4, ASH1L, ATF3, ATF7IP2, ATP5ME, ATP6V1G1, ATXN7L3B, AVPI1, BABAM1, BARX2, BCL6, BCL7B, BEX4, BIRC3, BIRC6, BLOC1S6, BLTP1, BMP7, BNIPL, BTG2, C15orf40, C19orf53, CARD16, CARS1, CAV1, CAVIN2, CCNI, CD59, CEBPD, CEP72, CERT1, CHPT1, CHST2, CITED2, CKMT1A, CKS2, CLEC2B, CNKSR3, COX6C, CRIP2, CSRNP1, CSTB, CUX1, CWC15, CWC27, DAPL1, DCUN1D5, DDIT4, DDX6, DEDD2, DIO2, DIPK2A, DKK3, DNAJA4, DNAJB9, DPP8, DUSP10, DYNC2I1, DYNLL1, EDF1, EEF1A1, EEF1D, EEF2, EEIG1, EFNA5, EIF1AY, EIF3L, EPPK1, ERRFI1, EXOC4, FAABTP, FABP5, FABP7, FADD, FAS, FBL, FBXO11, FEZ1, FGFBP2, FOXO3, FRMD4A, GADD45B, GADD45G, GALK1, GAPDH, GATA3, GCSH, GIGYF2, GLUL, GMDS, GPRC5A, GRHL1, GSN, GUK1, H1-10, H2BC21, H3-3A, HAPSTR1, HAT1, HES4, HIGD1A, HLA-B, HLA-C, HLA-E, HMGB1, HOOK3, HOXA9, HP1BP3, HR, HSPA1A, HSPA8, ID2, ID3, ID4, IER3IP1, IER5, IFFO2, IFI16, IGF2, IL1R2, ING1, INO80D, INSIG1, INTS6, IP6K2, IRAG2, IRF1, ITGB2, ITM2B, JMJD1C, KIF14, KIF20B, KLF10, KLF11, KLF4, KNOP1, KRI1, KRT1, KRT13, KRT14, KRT17, KRT19, KRT5, KRTDAP, LASP1, LBH, LGALS1, LGALS3BP, LMNA, LMO4, LNP1, LONRF1, LPAR6, LSM1, LYZ, MAFB, MAFF, MBTD1, MCL1, MCRIP1, MED13L, MEST, METTL5, MIA, MMP17, MT-ND1, MT-ND4, MT1E, MT1M, MT1X, MT2A, MTERF4, MTHFD2, MTX1, MYC, MYG1, MYL6, MYLIP, N4BP2L2, NDFIP2, NEU1, NFATC2IP, NFKBIA, NKTR, NOP53, NR4A2, NRP2, NSA2, NSL1, NTRK2, NUBP1, NUP37, PAIP2, PCBP2, PCF11, PCM1, PCMTD1, PCNA, PDGFC, PDK4, PDZD11, PER1, PFDN5, PHF13, PIK3CB, PITX2, PKIB, PLAC9, PLAU, PLEKHF2, PLTP, PNRC1, POLR2K, PPFIBP1, PPIP5K2, PPP1R10, PPP1R14C, PRPF4, PSAP, PSEN2, PSMA4, PSMB1, PSMD6, PSMG2, PTMA, PTOV1, PTPRK, RAD51C, RALB, RBBP6, REL, RGS16, RNF11, RNF187, RNF43, RPA2, RPL12, RPL13, RPL17, RPL18A, RPL19, RPL28, RPL29, RPL3, RPL4, RPL7A, RPL9, RPLP1, RPS10, RPS12, RPS13, RPS14, RPS17, RPS2, RPS26, RPS3A, RPS4X, RPS4Y1, RPS8, RPS9, RPSA, RSRP1, RYK, S100A11, S100B, SAE1, SELENOP, SERPINB3, SERTAD1, SERTAD3, SF3B2, SFPQ, SGK1, SKP1, SLC20A2, SLC7A1, SOCS2, SPARCL1, SPON2, SPSB3, SSR3, SULT1E1, SUPT4H1, SYPL1, TAX1BP3, TBX3, TDG, TENT5B, TENT5C, TFAP2C, TIPARP, TMEM179B, TMEM45A, TOB2, TPM2, TPT1, TRIM25, TRUB2, TSC22D1, TSC22D3, TSPAN10, TTC14, TUBB2A, TUSC3, TYRP1, U2AF1, UBB, UBE2K, UBE2R2, UBL5, UTP23, UTP6, VPS35, WDFY1, ZBED2, ZBTB16, ZFP36, ZFP36L2, ZNF518A, ZPR1
